Paper: PMC5501848
Gene lists read by software from the paper's tables and supplementary files (Rummagene). Names were converted to human gene symbols, whatever the organism studied; row order is not kept.

Column: 41598_2017_Article_5132.nxml--Codon_recognized
Caption: The mitochondrial DNA of C. fasciventris was amplified and sequenced in **2**  Organization of the Ceratitis fasciventris mitochondrial genomeATCCAAATGTGATGCTACTTAAAGGACGGAGCACGAAACAGCGAATTCCACACACCATCACTAGTA
Genes (12): ATM, CGA, FBN2, GAA, GCA, GLS, ITGA2B, MPG, PCYT1A, TBX1, TGM2, TSHZ1
